Paper: PMC6234620
Gene lists read by software from the paper's tables and supplementary files (Rummagene). Names were converted to human gene symbols, whatever the organism studied; row order is not kept.

Column: 12881_2018_711_MOESM1_ESM.xlsx-1081-01_tsv-Gene
Caption: bAdditional de novo events are listed in Additional file **1**  Table S1. All de novos detected by exome sequencing This table contains locations and details of all de novos detected by exome sequencing in the patient, and evidence for and against pathogenicity. (XLSX 27 kb)
Genes (5): ABCF2 RXFP1 AMER1 LILRB3 SEC61A2
